Paper: PMC10028676
Source: Rummagene, which extracts columns of genes from supplementary tables. Genes are given as human symbols even where the study used another organism, and not in the table's order.

Column: HBM-44-2572-s001.docx-0-Yeo_network
Caption: about the ROIs, which were used for the current analysis, are listed in Table **S1**  DATA S1. Supporting information  Click here for additional data file
Genes (5): SLC40A1, SRI, SYNM, TNIP1, VTN
